Source: Rummagene, which extracts columns of genes from supplementary tables. Genes are given as human symbols even where the study used another organism, and not in the table's order.

Genes (83): SLC24A2 CPE RAB6B SLIT1 CTNND2 DNM1 VAMP2 ZNF518A MGAT5 DMD ANK2 PTMA KALRN SEMA4D ATRX SCMH1 ROS1 RIPOR2 KCTD16 SLC22A10 RPS2 ANKH CNTN3 NDST3 SPP1 PRKCA NCKAP5 RASSF2 ZNF385B STMN2 SCN1A CCDC88A TMTC2 KIF6 ADGRL2 ENC1 RBMS3 ASXL3 PACRG DYNC1H1 SELENOW SELENOP SLC24A3 TVP23C CCSER1 GRIA1 FBXL7 FOLH1 RIGI ROBO1 RAPGEF5 FRAS1 GPX4 COL21A1 ADCY2 MAGI3 PHC2 PTK2 CNTNAP3B GRIN3A UPP2 AFF3 CFAP251 BAZ2B SBF2 SLC4A8 XKR6 DAPK2 SRGAP2 EVL DLG1 ENOSF1 DOCK10 GABARAPL2 LRRC7 TMEM108 EXOC6 CAMK2D CHGA FTL ASAP1 EXOC6B GRIK3
Column: 41467_2024_47867_MOESM1_ESM.pdf-6-CRPPA_ARL6IP5

Genes (2363): RGS5 CECR2 FBXW4 ZIC1 PTPRA CYP4V2 SEC31A CLIC4 CPE ZNF462 MICU3 CBLB FAM222B ARGLU1 MAPK1IP1L AXL MAN1A2 TRPC4 FNBP4 NCK2 KDM5A CAMSAP2 IRF2 MERTK UBR5 RAPGEF1 EPC1 KIF5B GTF2I AFF4 RASA2 PPP4R3B MT-ND1 ZSWIM6 IWS1 CALM1 BTG1 PPP2R2B SIL1 TASOR DUSP16 CTNNB1 ACTN4 CHPT1 ELF1 RSF1 DYNC1H1 KAT2B CHLSN SFSWAP PPP4R1 DGKH GRAMD2B CALCOCO2 KCMF1 TUT4 PRKD1 ACSL3 RBM26 NLGN1 TLK1 MYH9 STIM2 ELL2 LEMD3 TRPC1 LRRFIP1 SERINC3 ELP2 TCAF1 USP9Y ZNF706 SAMD8 GOLPH3 GMDS SNX14 ACBD6 CPM AHI1 GCC2 FBLN1 CHSY3 SLC44A1 ELF2 RPS15 ZFP36L1 DOCK10 RHOJ AAK1 ARFGEF2 MT-ATP6 YAP1 USP8 GPATCH8 PJA2 INSR NRDC TOP1 SMARCA2 L3MBTL4 FSTL1 TMEM260 GAB2 CDC42SE2 ETV6 ZHX2 TLK2 DISP1 UBAC2 TTLL7 DYNC1I2 STAG2 OTUD7A RALGAPB MXI1 CFLAR FBXL17 SGMS1 TLN2 ADGRD1 DIP2C SETBP1 DDX39B PACS1 U2SURP UBA6 NACA DMXL1 PRKN BLTP1 DIS3L2 MPHOSPH8 KANK2 CSNK1A1 HMGN3 TTC1 KLHL23 TNKS2 TTC7B LDLRAD4 MIPOL1 TRPM7 RBMS1 MBTPS1 PHF3 TCP10L CHCHD3 ST7L ATP6V1H SAMTOR SAFB2 CDK17 ZNF780B ANKRD11 FAM13B CEP192 ARIH2 SLC1A2 ALG13 SGCE GAPVD1 ITCH SETD5 RPL41 ATP2C1 ARHGAP35 ZNF148 ZNF708 JAK1 SMAD3 HIPK2 TPT1 CAPS2 FGFR1OP2 NFIB RADIL PLXDC1 ZMIZ1 KALRN HELZ PRKDC USP33 SUCLG2 UQCC1 SUGT1 SYTL4 PRPSAP1 STXBP4 XRRA1 PXK SYNE2 GNAS RHOQ SERBP1 PPP2R1B JADE1 CDH6 SBF2 VPS50 CAPZB CACNA1C UBR4 BSG WDR27 ZSWIM5 ST3GAL5 MT-ND3 FER SLTM ITM2C UIMC1 REEP3 MORC3 MAPK1 CRTC3 PDZD2 CUL4A ADK UBE2B CDK12 SCARB2 RPS14 IREB2 RAD51B FXYD6 NDUFA10 BMPR2 CNTLN TBC1D19 TTLL5 RBM27 HIF1A RIMKLB UBE2K SRSF10 SGCD EPS15L1 ZNF385B BMPR1A SPATS2 CENPC VTI1A MED13 ZNF207 RIPOR3 AGO4 USP3 GABBR1 ZFAND5 RABGAP1 CRBN COL6A2 SMCHD1 RUFY2 APOLD1 COXFA4L2 SLC25A13 DNAJC1 CAPN7 TOM1L2 AHCTF1 MAPKAP1 MSRA AGO2 SQSTM1 AVL9 INVS ROBO1 GOLM2 MPDZ COL6A1 PPP3CB ZMYM4 HNRNPA3 NEK7 RNF13 EIF3E LYST MDM2 CGGBP1 MLLT3 PCBP2 NRXN3 NAA15 LMBR1 KANSL1 TBL1XR1 MTDH DCN GRM3 CTTNBP2 DNAJC10 HSPD1 RAC1 PTAR1 ECPAS MTUS1 PPP4R3A NFATC3 UVRAG YWHAQ PITPNB PHF14 SNRK SPRED1 STAT1 ZBTB38 SLC25A36 WDR20 SOD2 KPNA4 AGAP1 PIP5K1A MLH3 NCOA1 PTMA CBFA2T2 SLC2A12 EP300 DSE ACSL4 ZBTB20 AKAP7 PRKCH CNOT6L INPP5B ATXN1 P4HA1 MBOAT2 FBXW11 AOPEP TXNIP UST COL1A2 AGRN CCDC102B RPS6KB1 CHM ITGB1BP1 ASB3 CAST GPM6B RNF111 ATP9B POLK THRAP3 DOP1A RCOR1 RAB6A NUMB SOS1 SLC6A13 REV3L ABCD3 VGLL4 IFRD1 CUX1 SCAMP1 USP9X PHIP COL4A4 DDX5 CLSTN1 EVI5 KIAA0319L EPB41L3 GRK3 PDE1C SORBS1 PTBP2 ARAP2 CDH11 ADAMTS10 DHX15 USO1 LUC7L LAMC1 TFG DIAPH2 CCNI SMAD4 ANKS1B CBFB TP53BP1 ZHX3 CREB1 SSH2 PRPF40A SH3PXD2A TANC2 DHX9 ZNF280D ATAD1 ATP6V0A1 GPCPD1 TM2D1 IQSEC1 ATXN10 ZNF254 NHS TBC1D1 EIF1AX JMJD1C RPL6 NFAT5 RBM17 CHD6 CALD1 UBXN2A SMAP1 SHISA6 GGT5 EZH1 ASXL2 SNX25 FARS2 GNG12 DARS1 RB1CC1 DYNLL1 PTEN KCNT2 RPL7A ST13 CERT1 SLC22A23 CDYL TRIQK MYO9A ANK2 SORBS3 STAT3 PRH1 TRA2A SOBP RPL18 DCP1A KRCC1 TBC1D12 ZFHX3 NCOA6 ADAM17 PAN3 DOCK1 RFC1 NPHP3 PDZRN3 DAB2IP PNN ARID4B PPP2CB DGKB INPP4A XPO6 PURA UBE3A ZEB2 CDC42BPB JAK2 RPRD2 SRGAP1 KANTR DDX24 RSRC1 RPL21 PDS5B RBM33 RPL3 AHNAK KPNA6 GJC1 GPBP1L1 VEZT CALM2 MTMR2 ZFYVE16 KIF1B TMSB4X INTS6 NR2F1 UBE4B ATP9A NSMCE2 STAM2 RABGAP1L EGLN1 SSBP2 LCOR SENP7 ASCC3 BTRC RYK CPEB2 ARL15 SLC25A27 LRBA COG6 HGSNAT CLEC16A GLUL PFKFB3 RELL1 RAB2A COL18A1 VIM GNA12 LRRC8C JAZF1 KIF13B SKI PRP4K SRPK2 FAM120A MAN2A1 DOCK4 EPB41L4A FNIP1 RPS7 XIAP DENND2B WBP1L ZNF638 BCLAF1 TRIP12 CDK19 RASSF8 MNAT1 IDS KIF2A MGLL ELAPOR2 EDEM3 CEP85L UBE2W KIRREL1 PRRX1 AKAP12 FNBP1L RAP1B PWWP3A PSD3 GALK2 KLF12 CCDC3 PLSCR1 PPM1A NOTCH3 TSPAN9 RDX MACO1 PTPN11 WASF2 CTTN NKTR PARP14 MICAL3 ACAP2 TAF2 FAM133B SELENOP PTPRM CPNE8 ATG7 TMEM131 ZNF83 CD63 AFF3 WDR70 PREX2 USP22 NOVA1 FBXL7 PRRC2C NAB1 ADCY5 ZNF438 ASTN2 DDX46 SESN1 PPA2 KLF9 NRP2 GAB1 TNKS FAM168A NID1 TIMP2 ZBTB16 DPYD MPZL1 NCKAP1 SRSF11 TRAK1 ILKAP CASK KAT6B RFX7 UBE3C MEF2A GUCY1B1 FOXD1 YAF2 EFR3A PITPNC1 ATOSA AFG2A APC GALNT2 ZNF451 KDM4C TRIM44 EXOC2 SOX5 PWWP2A ITM2B SPIRE1 PLEKHA5 FIP1L1 TCF12 KLHL29 ADGRL3 TRAPPC10 NAV2 LARP1B ZNF277 C11orf96 SCFD1 DENND1A YWHAB RBM25 ADAMTS9 SEPTIN9 TNRC6B SMYD3 DPP8 OGA EDIL3 ANKH EMC2 PPM1B CSTF3 NUAK1 KIDINS220 NUCLEOLIN OPTN WASL RNF169 RUFY3 RAB3GAP2 ACTG1 SKIC3 PIBF1 TFDP2 MGA HK1 RFX3 MYOF LRCH3 TCF7L1 FANCC HACE1 ATM PLCL1 ADCY9 TRIP11 KRIT1 ITPR2 CBR4 ANXA5 CBX5 PPP3CA GOLGB1 DNM3 ZFPM2 RBPJ FAM120B PTH1R TANK WDR7 GALNT11 PDE3A IKZF2 ZEB1 PTBP3 MT2A ZDHHC21 ALDH7A1 KPNB1 PKN2 RUSC2 MAP2K6 BRWD3 DHRSX YBX3 TNIK RPL15 ACACB MAP4 PRKD3 PHC2 CTNNA3 SUSD6 MDM4 CDK8 HIP1 ZC3H13 TTC14 TRIO RELCH PRKAG2 NBAS UBAP1 CDS2 MYO6 ZMYM2 ANKRD28 ZNF609 CYSTM1 LANCL1 ODF2L ARHGEF17 DIP2B MARK3 DCAF5 ATP10D PIK3CB MECP2 ENTREP2 PTGDS NHSL2 PCBP3 SAMD4A NUP58 RANBP3L HNRNPR DIP2A CCSER2 PLEKHG3 SPG11 SERINC5 RNPC3 FUS RB1 APPL1 MAP3K7 NPAS2 CSPP1 ARHGAP17 USP15 RUNX2 MAP2K5 HNRNPH1 ATF7IP CLIP2 TPM1 PHF20 HSP90AB1 IGF2R VSTM4 LARS1 BICD1 LAMA2 LRP6 CDC42BPA PHACTR4 PAWR KCNB1 XKR6 DDX6 RTN3 FBN1 HUWE1 PBX1 KCNE4 FRS2 SLC38A2 NCOR1 SLC12A2 LSM14A FRMD6 BICRAL PREPL AFF1 TRRAP SNED1 CPLANE1 LRP1 ADD3 STAT5B DCLK2 EXOC6B RAB11A PARD3 ZC3H7A XRCC5 MCC RAB21 THRB AKAP8L MSN REV1 B2M CRYBG3 MAGI3 SCAF11 TRPC4AP LATS1 ORC4 MTSS1 PRKRIP1 RPLP1 TRIM13 CCAR1 KPNA3 PDSS2 SNTB1 CYP20A1 TNRC18 UBE2G1 KIAA1755 ASPH WDR41 GABPB2 ZNF652 QKI PLPP3 TBC1D23 SMURF2 CANX SRSF4 LONRF1 FRY NFIA TUT7 CRADD CABIN1 FKBP5 ATR PTK2 COG5 ZNF106 ERCC6L2 NDFIP1 MAP4K4 TAPT1 RALGAPA2 CFH PRICKLE2 EDNRA ARMCX5-GPRASP2 GNAO1 RPL11 CLOCK NDUFAF2 TTC19 ANO6 SARAF ROCK2 TRIM37 ATP5F1E WNK1 TLE4 LARGE1 CST3 SRPX2 NBEAL1 VMP1 PAFAH1B1 TAF15 LPL GSK3B ACIN1 ATG10 PHLDB1 EXOC5 AIG1 UBL3 ABCC9 GALNT1 RNGTT HTT HSP90AA1 LPP ECHDC2 DYNC2H1 MT-ND2 ANKRD36C RAP1A UBE2D2 DYNC2I1 G3BP1 PPM1L KDM4B RAPGEF2 RBMX RUNX1T1 CENPP NTRK3 USP54 BBX SNRNP70 CAMK2D ZRANB2 RNF24 TMCC1 SPATS2L ARHGEF11 MFGE8 FRYL GPD2 RIF1 KIF13A LARP4B FAM228B PSMD1 SCMH1 ARID1A BTBD7 DTNB HP1BP3 ST3GAL3 IRF2BP2 BTAF1 DCUN1D4 RPL13A APPBP2 ROCK1 MOB3B SERINC1 LDB2 CEBPD ITSN2 TBX15 NAA25 USP48 FCHSD2 MAPK10 RPRD1A CACNA2D3 SWAP70 PPM1H HNRNPD SRRM2 PPP4R2 ZNRF3 TCEA1 TTC3 PPP2R2A PKIG INPP4B SLC60A2 PCM1 RTN1 NCOR2 FOXP2 PTMS NRIP1 SMARCC1 H3-3A PLA2R1 LCLAT1 R3HDM2 SLMAP NFIX DRC8 CAND1 PTPN12 FYN SYNPO2 PARN BPTF UBE2H SLC12A7 EEPD1 ZXDC LCORL PEBP1 DNAJC7 AP2A2 MIER1 EIF2AK2 VPS35L CAMTA1 CUL5 JAG1 CYBRD1 ARHGAP10 URGCP DLC1 ARHGEF12 SPRED2 NEMF TAOK3 RAPGEF4 PBRM1 SETX C11orf58 ZHX1 TMBIM4 PLPP1 RNF180 NEDD4L HYCC2 RNF144A CNTN1 SEC14L1 ARHGAP5 YTHDC2 WAC FAU BCL2L13 CPT1A TTC17 ATP2A2 FAR1 CA2 YWHAE CD81 PTPN4 TMEM87A CPD WDR11 SPIDR SPARCL1 BLCAP HMGB1 MORF4L1 COL4A3 DNAJC3 SEPTIN2 SELENOW QTMAN POU2F1 SEMA5A MT-CO2 RNF152 RNF220 TDRP CNNM2 NAPG LEF1 TET2 RBM5 CAB39 PLD1 CCDC66 PDE7B R3HDM1 WDPCP RANBP2 TNPO1 C2CD5 UBXN7 CUL1 STK39 COBLL1 CUL3 DNAJA1 TLE5 TSC22D3 HNRNPDL SMOC2 KMT2E PACSIN2 WSB1 DST RNF19A GDI2 HIGD1B PLEKHA2 DDX10 SMAD2 DNMBP SS18 LRCH2 UPF2 SLC38A6 TESC WDR26 SAFB CACNA2D1 ZNF800 ITSN1 NSD1 SHPRH STOM EPS15 ASH1L MRTFA HBS1L RPL5 EEA1 DCAF6 COP1 SLC35F5 SMG1 ETNK1 REPS1 SGIP1 HNRNPH3 RAB10 AP3B1 SLF2 ATL2 TANC1 TSC22D2 CSTPP1 MAP2 SUPT3H MAGI2 NSRP1 KIAA1958 TIMP3 ZFC3H1 BRD4 MT-CO3 NUFIP2 PDXDC1 SNX6 CELF1 ZNF292 TBL1X ZCCHC7 CAPZA1 WASHC4 OPA1 ARID1B PID1 MT-ND4L BCL2L1 FTO CLASP1 PPHLN1 FLNA RNLS CCNH GATAD2B YTHDC1 CDC14A DNAJC15 RHOB ABHD2 ARHGAP42 SERF2 LPGAT1 MED13L RAF1 CWF19L2 SUMF1 APLP2 PNISR CHN1 LIMA1 PAPSS2 RALGAPA1 ANKRD36 TERF2IP ARHGAP32 KSR1 TBC1D5 DOCK9 CAMK1D VPS36 FAM13C CPQ GRK5 GLG1 ADNP ITGB1 FBXL3 WDR33 SERPINB6 MBTD1 ATG2B SPEN PIK3C2A NUMA1 ERI3 CYRIA TIAM2 ARNT CNTN4 DNM2 EPS8 TMOD3 NLK ISYNA1 ZMYND8 GHR REEP5 TMEM14B SEM1 WASF3 STXBP5 MAP4K3 HLF MPRIP RNF217 KPNA5 PDLIM5 TTBK2 EP400 SMC5 HERC1 XRN2 ADAM10 ABCA6 NBL1 RBL2 ZMYND11 UBXN4 ERC1 FBXL5 EPC2 RSRC2 AKT3 LRRFIP2 UBE2D3 ZCCHC24 NFIC PER3 SIK3 SCD5 C2CD2 NFX1 APOD RPL37A TRIB2 CLK1 RAP1GDS1 OSBPL8 ANKRD17 RPS6KA3 WTAP ENSA ARRB1 DDR2 NIPBL KMT5B FRMD4A MON2 CTBP2 RBPMS YWHAZ PTPN9 MAP3K13 BGN ATF7 CC2D2A PRKCE NBEA RCOR3 TACC1 SSBP1 ZBTB44 NFE2L2 LGALS1 TOP2B RAB3GAP1 TMEM59 USP53 ANKRD26 ARID2 ZZZ3 CDC42EP4 MAX MIGA1 APBB2 ATXN2 DECR1 DPYSL2 MTREX LHFPL2 ZBTB1 ZNF717 CBL FCHO2 PARP8 TIAL1 APCDD1 COA1 PPP1R12A RCAN2 XPO4 EHBP1 ITGA11 MBD2 PPIP5K2 FOXN3 ZNF33A ITPR1 MAPRE2 EVA1C ARID4A PARVA HSD17B4 IPO11 RHOT1 EFHD1 SEC62 SREK1 PIAS1 ARF1 FAM193A GFPT1 FHIT SRSF5 ATRN DENND3 CTDSP2 RNF115 CDC42 EPB41L5 FARP1 ITPKB RPTOR WDFY2 KLC1 TCF4 PLSCR4 EXT1 CLTC PCMTD1 GPHN PLXDC2 PDS5A FIGN RABEP1 VPS13A NSD3 SESTD1 FLRT2 CNOT1 INPP5A SCAPER ZNF618 P2RY14 LMBRD1 RIC1 PIGN CIRBP STX8 STX12 LYPLAL1 RPS6KA2 ABL1 ITGA1 SUZ12 ITFG1 RAB11FIP2 WWP1 SH3RF1 HIVEP3 STK24 GON4L LRIG1 SECISBP2 KDM3B FUBP1 KDM6A LUC7L2 CCDC93 NEO1 ZC3H6 DNAJC13 BCAS3 FGD4 CSNK2A1 SRSF7 SH3D19 FXR1 LUC7L3 SMARCAD1 ETS1 SORT1 TRAPPC9 SH3KBP1 THADA CDK13 MT-CYB IFNAR1 GUCY1A2 RNF213 BABAM2 DISC1 STX16 CDC14B RPL35 MSRB3 ATG5 KIF16B RFTN1 CYP7B1 ARFIP1 MAP2K4 ATF2 DNAJB6 DKK3 TRMT11 SENP5 DAAM1 CAMK2G GPBP1 CPEB3 CTNNA1 SP3 ARHGAP26 CTNND2 MAGI1 ATP11B LIMCH1 WWC2 UGP2 ANKRD13C SYNE1 ATF6 ECE1 FAF1 PLCB4 RSRP1 SRP14 RABGEF1 ZBTB46 CCPG1 TNS1 WDFY3 ASAP1 SMG7 USP25 MYL6 AGO3 HERC3 ABCA9 TRA2B RGS7BP PSIP1 MEF2C PDE1A LRPPRC RARB NAALADL2 RALY MBNL1 RHBDD1 EXOC4 CDC50A GLUD1 AKAP10 HDAC8 UHRF2 TSPAN7 PPP6R3 YIPF4 ANTXR2 NAA16 FERMT2 SOS2 WRN CSNK1E EBF1 SCAF8 TBX3 DPP10 RAD50 RICTOR TTC28 RPS24 ATP1A2 EXOC1 TEAD1 PDCD6IP TM9SF2 PCSK5 VWA8 ITGAV EPN2 ATXN7 NPAS3 RAB28 DACH1 ZNF644 SEC23A PLS3 UBE2R2 HERC4 COL4A5 TFCP2 ZBED5 FARP2 ARHGAP6 RASAL2 GNB1 ARPC2 FOXO3 NUDCD3 UNC13B GBF1 ACER3 MYO1D MAP3K4 AEBP2 TPM4 UMAD1 ZC3H14 CEP126 MBNL2 COL5A2 PIK3C3 CCDC92 UACA TLE1 MARCHF7 RHOA CDK14 MED27 MAN1C1 SETD2 CTNNBL1 SMARCA1 VPS41 ZNF654 ANO3 CHD9 NCOA7 PPP1R10 SLC19A1 COPA NR1D2 MOSMO PCDH9 IQGAP1 TVP23C CYFIP1 GNAI1 PPIG RPL10 KLHDC1 BBS9 SIPA1L2 PTPN1 AFDN SEC63 RC3H1 BAZ2B ADAR FBXW7 EIF4G2 URI1 STRN HNRNPU SLC38A11 SLCO3A1 NPTN TM9SF3 SYNRG TDRD3 IFT88 CAB39L TAX1BP1 FOXK1 KITLG ABCA1 MAP1B VPS13B RAB1A CPED1 INO80 PON2 ATAD2B ANKS1A H3-3B A2M ZNF407 TPCN1 MSH3 KIAA0825 HBP1 SLC7A11 USP12 CPSF6 APPL2 STX18 FAM219A ABCA10 HIBCH RNF130 STRN3 IGFBP7 SP100 NRF1 CCDC91 PPP1CB FOXK2 ANKRD12 RIN2 IBTK CCNL2 SPIN1 THSD7B ELP4 DENND5B POU6F2 CHST11 CTDSPL2 CHD8 KLF6 NFASC STARD13 KHDRBS1 RPS19 FNIP2 LRCH1 DNAJB14 CRIM1 AKAP9 ROR1 PELI2 GLI3 ZKSCAN1 TCF7L2 CCDC50 TASP1 FUT8 RAD23B WAPL MGST3 USP32 NCOA3 SPAG9 TTN AMBRA1 EWSR1 VRK2 SCARB1 PHF21A GNAQ RBBP4 DNAH11 ZNF91 ACACA ZDHHC20 ECM2 DMD PDE5A METTL15 CMSS1 LHFPL6 PARD3B MAST4 SMURF1 ZNF37A SUN1 CD46 ANKRD44 HEY2 ENOX1 SEPTIN11 HMBOX1 TAF3 SRRM1 DIDO1 COMMD10 IL1R1 SIK2 TCERG1 TBC1D32 PLCE1 SEC24B EPAS1 DMTF1 PALD1 ERP44 RNF38 DSTN CTIF PHF20L1 TCF25 ACYP2 TBC1D2B CTNND1 LSAMP ADARB2 RGL1 SPTAN1 XPR1 DENND4A SLC20A2 STK3 FTL SENP6 ARHGEF10 UBN2 NEGR1 LATS2 ACTR3 SNX9 ELMO1 NKD1 AHCYL2 TBX18 SLAIN2 DOCK6 EVL CFDP1 RPAP2 EIF3A ADGRB3 NCAM2 RORA PCF11 NHLRC2 MTR PHC3 PDE4B PDE8B MT-CO1 COL4A1 LIN7A FAM135A EHMT1 AKAP11 UGGT2 TTC21B GSN SPECC1L OSBPL9 TRPS1 NEK1 SRSF3 TFPI FBXW8 ATRX TNRC6C PPP3R1 PPP1R9A DYNC1LI2 FBXO11 SETD3 TSC22D1 SREBF2 MT-ND4 CNOT2 LARP1 CHD2 RBM39 PRRC2B CEP170 GALNT7 MSI2 UBR3 OXR1 PPP3CC UBC WLS PHLDB2 UBR1 TMEM132C NAA35 KIFAP3 DYRK1A CXXC5 NPEPPS RHEB EIF4G3 CERS6 PDE8A MICU2 TNRC6A SPTBN1 NDUFS4 SF3B1 CACNB2 CCDC88A PPP2R5A DYM IMMP2L PBX3 IL6ST DDX17 PTPRK MRPS5 VPS53 FBXO42 THOC2 PLEKHG1 FOXO1 STAU1 GPC5 SH3BGRL RSBN1L ANKIB1 CREB3L2 RBMS3 SLC1A3 CEMIP PAXBP1 RPL30 NHSL1 ESYT2 DAAM2 VPS13C SON RBM6 TMEM245 GPER1 AP3S1 HNRNPC MAML3 RANBP9 LRP1B ACTR2 PDE10A SAT1 ACSS3 SCLT1 CPPED1 ANTXR1 MYCBP2 KATNBL1 IGF1R COL5A3 EXOC6 PPP2R3A THOC1 PRELP CCDC144A SPECC1 CREBBP DENND2A ZFYVE9 SAMD4B PI4KA TBCA KAZN MICU1 ANAPC16 PLCB1 SLC6A12 TBCK PCCA TMEM165 SGK3 HIPK3 TUG1 MGMT DHX36 PUM1 NAP1L1 WWTR1 GAPDH UBQLN1 PICALM FN1 ARMCX4 ATP13A3 SLC25A12 NTM ZNF518A TENT2 ZNF718 GOSR1 ANAPC5 ZBTB7A RNF216 TBC1D22A DNAAF9 SLC10A7 ATE1 BIRC6 FGF1 PDE7A ZFAND3 ADIPOR2 CD59 YTHDF3 ERICH1 PPARGC1B APP PLCL2 ZNF704 AGFG1 SSBP3 CLASP2 JUND TMEM50B PAG1 HNRNPK TRIM33 RASA1 FAM110B SLK RYBP MYO1B STK38 PIKFYVE AP1G1 CYSLTR2 DOCK5 CDK5RAP2 EGFR DDX3X ABI2 CHD1 VAPA UBA2 TYW1 RPL13 BACH2 PMEPA1 DTNA SYNM DNM1L RAB14 PPFIBP1 SNX13 RHOBTB3 SIPA1L1 EIF3H WWOX TMEM135 ABLIM1 STT3B KANK3 AASS PSEN1 PAK2 IFITM3 DDHD1 UBE2E2 LAMC3 MT-ND5 AKAP1 RECK BICC1 PITPNM2 ASAP2 NAP1L4 KIAA0232 RPS27 KANSL1L NFKB1 HERC2 RBMS2 CEP112 PHLPP1 ZFR UTY MARK1 VCL BAZ1B ZNF655 CCNY BAZ1A RBBP6 EIF4EBP2 FAM13A PHKB PAPOLA USP47 HNRNPM USP24 TJP1 SPARC DENND4C SLC39A11 TMEM117 CHIC1 TRAPPC12 ICE1 SRGAP2 NTRK2 SECISBP2L CLU ALMS1 PPP2R2D AUH B4GALT5 ATP11A GLO1 VPS8 UBR2 KIAA1328 INO80D DYNC1I1 SF1 UBE2E1 FMNL2 UTRN CCDC7 RPLP2 PIK3CA ATP1B3 NR3C2 SMAD5 TSPAN5 PIP4K2A ATP2B4 RNF145 TAOK1 SMG6 ZCCHC2 RPL37 HSP90B1 CNOT4 VPS54 C1S KTN1 EPB41L2 KLF7 NUP98 YEATS2 TLN1 AUTS2 ZDHHC17 MAPK14 ZFAND6 TNS3 GUCY1A1 ADIRF USP14 JARID2 RCSD1 GLS OCIAD1 SPPL2A WIPF1 HIVEP2 PCNX4 ARHGAP29 PPP2R5C PIK3R1 RPS6KC1 MAP3K2 NNT MAP3K20 KPNA1 EIF4A2 FNBP1 RLF FANCL SFPQ ZNF721 JAKMIP2 STARD9 MTX2 CADM2 PKNOX2 MIB1 MYO5A HECTD1 DCAF10 MACF1 COLEC12 VOPP1 HOOK3 SEPTIN7 GIGYF2 NEBL LZTS1 OSBPL1A PRKAR1A SMC6 EEF1A1 PUM3 CHD7 FOXP1 AMOTL1 ADGRF5 ZZEF1 SKP1 ITGA10 CTDSPL SGPL1 LONP2 NXN CREBRF PKD2 ANO10 NUCKS1 ENDOD1 MAOA FILIP1L PSMF1 BRWD1 GPC6 PTGES3 KDM2A NR3C1 ZDHHC14 RSU1 DICER1 ELOVL5 NIN OLA1 BACH1 HDAC4 RAPGEF5 SND1 TPP2 CCNT2 PSPC1 RTN4 SH3GLB1 SMIM14 ADGRL2 FOCAD PRKG1 MAP3K5 PAM NF1 BTBD9 CADPS2 PDE4D N4BP2L2 GOLGA4 RFTN2 SEC24D MPPED2 TRPC3 ZFX RERE PCNX1 EML4 GOLIM4 PRXL2A SMARCA5 ARMH3 TRAPPC8 GRID1 GPATCH2L MCPH1 PRKCA RPS28 TPR SNX29 SLC30A10 SFMBT2 SLC9A9 NASP STAU2 PALM2AKAP2 FNDC3B BDP1 LTBP1 CNN3 CSDE1 MYSM1 NT5C2 LDLRAD3 MLLT10 SPATA6 ARHGAP12 ABI1 STX7 OPHN1 BCL2 PLEKHM3 PRMT2 DLG2 HDLBP SLC30A9 MKLN1 ZNF680 BOD1L1 GRM8 TMF1 DENND5A EPHA3 ANKRD10 MAGED1 NOTCH2 KATNAL1 RAPH1 DOCK7 PPP1R12B ATXN7L1 ABCA5 RARS2 ABCA8 PCGF5 RO60 POGZ RAB7A CDKAL1 TGFBR2 DCAF8 RERG PSME4 COMMD1 MED12L ANKAR NCALD JAM3 KMT2C HERPUD2 USP34 MTCH1 SBNO1 TAF1D PHACTR1 MGAT5 BCKDHB ZBTB35 YLPM1 CHD4 ARMC8 PTPRG MRC2 ARFGEF1 PPM1K MAPK8 PSAP NAV1 LAMA4 SSH1 KMT2A PEAK1 RAB18 CELF2 RAPGEF6 TBCD TAB2 CLMN ANKHD1 CEP290 CDC27 VPS13D OGT SPART GLIS3 BNIP3L N4BP1 TASOR2 ADD1 PHACTR2 BRD10 NCOA2 ZNF248 PPP6R2 ARHGEF7 CWC27 LNPEP PTN STAG1 SEL1L NCBP3 FOXJ3 YY1 FBXL20 TGFBR3 SDCCAG8 KLHL5 ARNT2 CACHD1 OTUD7B GBE1 ZNF516 SVIL PRKACB RASGRF2 HECTD4 ARHGAP21 CASD1 STIM1 NR2F2 PUM2 COL4A2 FRMD3 HES4 TULP4 DENND6A NAV3 UBE2E3 GGNBP2 CEP350 ACTB CYTH3 CLCN3 ARMH4 KLHL24 PRKAR2A ARL8B SPOP ITPRID2 TSTD3P UNC5C MTA3 NBDY MARCHF6 GAREM1 TNS2 LIMS1 SPPL3 CORO2B TMTC1 NDUFS1 FTH1 ARID5B MTMR3 ASXL1 MITF SESN3 CD47 GPM6A EMSY ARB2A CCND3 DLG1 POLR2J3 NR2C2 MAML2 SHOC2 GATAD1 SNX1 PRDM2 ZNF532 FNDC3A AKAP13 PATJ AHCYL1 XRN1 TARS3 PLOD1 MRTFB WDR59 EIF1 XPO1 AP2B1 PPFIA1 DAB1 DEK TMTC2 TMBIM6 RPL28 CAMKMT PDGFRB NUP153 RBFOX2 HNRNPA2B1 PMP22 MBD5 PGAP1 CPEB4 CDC73 PPP2R5E PKP4 BRAF BCL6 NDRG2 SASH1 PTPN13 CYB5R3 ITIH5 MAP4K5 ADCY3 KAT6A AK3 ERBIN CLIP1 ARIH1 DNMT3A PTPRS CREM
Column: 41467_2024_47867_MOESM12_ESM.xlsx-CI-PD_in28-primerid; 41467_2024_47867_MOESM13_ESM.xlsx-nCI-PD_in28-primerid

Genes (2018): ULK2 CREB1 TMEM163 SMG6 MFSD1 ZNF91 EHMT1 RAB1A OGT ADAM10 PPP1R21 ZNF652 WASF2 ARHGAP21 EWSR1 PBRM1 R3HCC1L AGO3 PIK3R1 ABCC5 ARIH1 SYK SLC2A13 ZNF655 BRWD1 PIAS2 UMAD1 CPED1 AOPEP ZNF516 DNAJB6 GRK5 CAMK2D RAC1 ANO10 ATP11B SLC35F5 PLCG2 SH3TC1 KCNQ1 TPP2 CLOCK ARFIP1 OSBPL8 PLEKHA2 YTHDC1 EGLN1 ST8SIA4 RNF13 LYPLAL1 SPOPL IQCB1 GBE1 CNOT1 CCDC93 RB1CC1 PTEN EIF3H MIOS PPA2 RYR1 ZNF718 HNRNPA3 CWC27 FBXL17 TCERG1 TBL1XR1 FNIP1 RPS19 PHC2 KDM4C IL17RA STK4 QKI ZXDC RUNX2 SMAP2 PPP3CC CDC27 LRCH1 HIBCH MYOF SLC25A13 FAM177B CAST ARID1A NR2C2 MAML2 CLEC2D BDP1 CDK6 ABCA1 NFATC2 CHM ALOX5 KDM2A SUGP2 CCNI FAM149A MTSS1 SRSF4 ZFAND3 RCBTB2 SP110 PTPN12 IL18 PRRC2C EIF2AK4 NEK1 SENP5 DOP1A HIPK3 ANOS1 MAP3K3 TRIM38 ANKIB1 HIF1A HECA RUNX1 ARL15 MARCHF7 PLD1 ATG10 VPS41 RABEP1 SHOC2 EDA DOCK4 PLCL2 CSNK1A1 GAB1 PIP4K2A GALNT7 PDGFC RICTOR CD2AP ATG5 XRN2 CEP170 TET2 PHTF2 GRID2 PCNX2 MGAT5 CHD7 OLR1 SPATA6 KDM5A NFATC3 KIDINS220 ATP8B4 TMEM131 SLC7A6 SETBP1 FBXL4 MYH9 TAPT1 DCAF5 SEL1L AIG1 ELK3 MTMR3 SEPTIN2 SLC2A5 THOC2 COP1 ANKS1A SPRED2 REPS1 SRSF5 GLB1 ARHGAP5 PLXDC2 KCNK13 CARD8 PARP14 TSNAX C6orf62 RASAL2 FMNL3 ACSL3 CLEC16A SETD2 ARGLU1 PPP3CB LUC7L2 SNAP23 SCAF11 WDFY4 PRKCE JAK2 CBFA2T2 DDX6 OLA1 STK24 FTO ZMYND8 ETS2 CTNND1 MT-CO2 HUWE1 ARMH3 USP9Y PAG1 DMTF1 MS4A7 PADI2 MBTPS1 MAN1A2 STAT1 CDC42BPB CTTNBP2NL KIAA0232 CCSER2 MTR KCNMA1 ITCH TIMP2 CEP85L CLASP1 NABP1 RAPGEF6 STX6 RC3H1 DDX17 GALK2 ABHD3 UBR1 METTL15 SKIC3 SORT1 RSRC1 CAMKMT GLCE ARHGAP15 SCARB1 GNPTAB SMAD4 EIF3A STK3 SMAD2 FAM133B CAPZA2 UTY IPCEF1 LYN CBFB KPNA3 GRB2 ELP4 MRTFA IFNGR1 TAX1BP1 ACACA TXNIP UBASH3B MAP4K3 TAF1D CTNNB1 GGNBP2 PAN3 FRS2 KYNU CAMK1D FTH1 ARID4A SLMAP DMXL2 HDAC4 SMCHD1 GOLM2 UGGT2 XRN1 TNRC6A BAZ2B SOS2 PCNX1 SLC2A9 LARS1 ANKFY1 UBAC2 SP100 ZNF106 TGFBR1 VAPA FIP1L1 WIPF1 NDUFA10 FAM135A KANSL1L PAK1 PSPC1 ITPR2 RB1 KLHL24 NAALADL2 CPSF6 SETD3 STAT3 TRIP11 PACSIN2 NDUFAF6 RAB11A CBR4 TENT2 TGFB1 BIN1 SCFD2 BTBD1 ARHGAP22 ERC1 DDX5 ANKHD1 IREB2 CSF3R MPHOSPH8 CIITA SACM1L SNX13 RHBDD1 CDC73 GGA2 PPP2R5C RIF1 FXR1 ZEB1 DENND11 NFX1 BRAF ZNF518A CYFIP1 EP400 ZDHHC14 TMOD2 MAD1L1 ARB2A AEBP2 ATR SNX6 FNBP4 GAS7 PPP1R12B L3MBTL4 CTTNBP2 PNISR DNAJC1 MACF1 HEXA SYT17 RNASET2 NIN MYO1F ZC3H7A PSEN1 VPS53 TPM3 ATXN10 FARP1 DIAPH2 DYNC1H1 LONP2 MERTK RBMS1 MICU3 ACAP2 SPIDR EEA1 BABAM2 C1QB GALNT2 SPPL3 ARHGEF7 HERPUD1 FNIP2 PFKFB3 APPBP2 SRGAP1 TBC1D8 ARSB PHF14 ARAP2 WDPCP EPSTI1 CARD11 ARL5A SUPT3H FNDC3A BCLAF1 HIPK2 SLC11A1 GAK USP24 CCDC50 COA1 CAB39 MCF2L2 TTC19 STAG1 ANKRD17 RAP1GAP2 ABL1 SLC22A23 UBE2D3 PDCD6IP EEIG2 CAMTA1 GLG1 TAB2 AKT3 DMXL1 IGSF21 RNF213 C3 ZNF846 DSCAM NUAK1 PAQR3 ATP6V1B2 LCP1 NCKAP5 WSB1 PHIP TBC1D15 U2SURP KRCC1 UBE2H GNG2 ZC3H13 RNF130 NSD3 NFAT5 ZBTB38 PLAGL1 CFDP1 SAMHD1 PSME4 SERPINB9 RNF217 BRD10 DHRSX MIER1 HP1BP3 PPHLN1 FBXL5 PUM2 FOXP1 TAF1 SPP1 ITGB1 GNA13 CDK13 MIA2 ST3GAL6 SFMBT2 RPS6KA3 MED13 TOP1 NGLY1 ZNF721 CEPT1 LRRC8C PELI2 ANKRD12 CCDC7 RAB10 TBCA NCOR2 VMP1 TRAPPC8 TCF4 PACS2 NLGN4Y EPB41 USO1 MRPS28 PHF20L1 KAT2B DEK ADK MARCHF3 ZMYM6 MTMR10 TGOLN2 OPA1 MT-CO1 CMIP FCGR2A AGPAT3 DAGLB ZZEF1 KATNBL1 THADA GTF2F2 MAPK14 ARIH2 KCNQ3 NAV2 NCKAP1L ZFC3H1 CREBRF HNRNPM WDR37 PIK3C2A GARNL3 CD53 RNASEH2B AAK1 GRAMD1B RALGPS2 RPL37A HNRNPD SLC12A6 KLHL5 SOAT1 INPP4A ZMAT3 DNAJB14 ARL17B CTBP2 PLPP1 ADAP2 PDE4B SYNRG PHC3 DDX3X SYTL3 CPEB3 NCK2 KDM6A NUFIP2 SIPA1L2 SLC39A10 PI4KA ATAD2B AP3B1 ACIN1 STAU1 IL6R ULK4 SNX24 NUP214 UTRN DNAJC3 SLC39A11 LDLRAD4 MGAT1 NF1 TRAF3 PRKCA ANKRD44 URI1 DCAF10 MTREX PIP5K1B SENP7 CASK DPYSL2 PTPN9 A2M INTS10 CUL1 PLA2G4A SEC63 USP32 CACNA1D GLCCI1 RGS10 POU2F2 OXR1 MGLL PDSS2 HNRNPR SRRM1 EXT1 PTPN2 JAK1 MED27 ABR SNX14 GALNT1 GIT2 PITPNB RUBCNL RPS6KA2 ANKRD13C RBM5 RPL28 ZNF710 APAF1 FRMD4A PPP6R3 CHFR NAV3 CUL3 VAV1 TTBK2 FAM168A RAP1B EDEM3 CAMSAP2 FAM53B CCDC88A CNTRL OSTF1 CFLAR THRAP3 SCAPER HERC3 EEFSEC EPC1 TANK MAP3K2 ATE1 FRYL LARGE1 CHD6 RPTOR GOLGB1 RHOT1 PTPN18 CHPT1 GALNT11 MED12L IGF2R LARP4B ANKUB1 HNRNPDL DHX36 WDR26 TMIGD3 ADD1 RERE SORL1 HECTD1 BICRAL MANBA BCL2 MSR1 APLP2 NIBAN1 TNFRSF1B SDK1 PDXK PARP4 NCK1 PBX3 PPIG FAF1 COG5 IL4R ARFGEF2 PPP1CB NCOR1 BTBD9 ATP6V0A1 B3GNT5 CDC42 ZNF292 DENND1A ZFHX3 REV1 TRIO DLG1 GPBP1L1 RAPGEF2 USP6NL PCBP2 TBCK C2CD5 IL10RA CAPZA1 ZMYM4 DNM2 USP3 STX16 TBC1D9 ENO4 CAPN7 AP2A2 RNF144B ZDHHC17 DNAJC5 SMG7 CYB5R4 HNRNPA2B1 UBE4B STK17A NDFIP1 AKAP9 CCAR1 RNF115 CHST11 ADAM9 ZNF800 DDX46 UBQLN1 SAMSN1 YLPM1 FAM120B HEATR5A TUT7 KIAA1328 JAZF1 ARHGEF6 PTK2 SOS1 ACER3 MICOS10 AKAP10 EHBP1 TUT4 TMLHE GIGYF2 ZNF431 ACTR3 FUS ATXN7 TULP4 ERBIN SESN3 UBR5 PRKCB SPIRE1 RAB31 MBP KAT6B TRIM33 ARHGAP32 CMSS1 ME2 FIG4 SPEN CDK17 ENTPD1 PPIP5K2 RAP1GDS1 PSD3 SIRPA YPEL2 RIN3 NRP2 CERS6 AKAP11 FLI1 YEATS2 RAPGEF1 YWHAZ RYK TPCN1 ETNK1 TPT1 SMG1 PSAP BBS9 KIF2A TLR1 VTI1A BIN2 AFG2A SPRED1 PTBP2 IFNAR1 N4BP1 IL6ST CREB3L2 DAAM1 LUZP1 XRCC5 RBM6 B2M PNN ERC2 SARAF KLF3 BTBD10 SBF2 PPP4R3A USP4 PIAS1 ABCC4 ERCC6L2 EPS15 TLN2 HTT DHX9 MEF2A RABGEF1 ZFP36L1 UST ATG16L2 MSI2 FBXO11 PPFIA1 CD58 IMMP2L ABI2 FCHSD2 HLA-DRB1 RELCH SAMTOR ZNF407 NSMCE2 SYNDIG1 CSGALNACT1 PICALM SMURF2 DOCK2 ZNF609 TBXAS1 ARL8B MAP3K4 RNF149 LINC02798 ARMH4 RNF150 SEPTIN7 TFEC HDAC9 KPNB1 SLC11A2 AFTPH PIK3CD COTL1 CLK1 PTMA LRRC8D PAK2 TLR2 MED13L SEMA4D BICD1 SP140L SLC38A9 GSN BOD1L1 DUSP16 ATG4C XPO1 ZNF277 ZFP36L2 SLC1A3 TBCD TIAM2 UBR4 NRDC EVL ADPGK PIK3C3 ANO6 PHF21A EPB41L3 TENM4 WDFY3 CHD2 GON4L TRPC4AP MAN1C1 TRAK1 MAP2K5 NR3C2 SCFD1 ATP9B CPVL HCLS1 RAB3GAP1 TMEM131L NUP98 ZFYVE16 EVI5 CTSB RNPC3 NLRP1 TRAPPC12 PPP2R2A AGO4 TYW1 FGD4 PPP2R2D GPHN KAT6A MAP3K1 SNCA DNMT3A HEATR5B PARN PSMD1 AUTS2 MYO9B ATXN2 ASAP1 CHIC2 IKZF1 FOXN3 MT-CYB CHKA SRBD1 CAPZB PALD1 ATG7 STRN3 CSNK1G1 MYCBP2 SIK2 RNMT RASA3 SFPQ ZEB2 HIVEP3 CD86 SH3RF3 BAZ1A ARHGEF11 ASB3 TSPAN14 CDC42SE2 APPL2 MBNL1 CNOT4 NBEA ARHGAP35 TUBGCP3 TMBIM4 MACROD2 MAP3K7 SMAP1 RASSF3 MTUS1 DYRK1A OPRM1 TACC1 KPNA4 BTRC ASCC3 SLF2 SMURF1 ARPC1B CHCHD3 CORO1C SLC9A9 KBTBD12 AVL9 GDI2 SCMH1 NAA15 STAMBPL1 LUC7L ATRX RPL13 MGAT4A NEDD4L C12orf75 BRWD3 PPARD RSRC2 JARID2 TRIM22 HNRNPH3 MSRA PDE3B SNRNP70 OSBPL1A ACBD6 CCDC144A SPIN1 RASGEF1C NEK7 SAFB UBE2G2 VSIG4 AFF1 SLC15A2 PRPF40A BHLHE41 STK38L RHBDF2 NRP1 MAPK8 RPS6KC1 ATP2C1 SNX29 RNGTT SREBF2 CLIP1 VPS50 CHSY1 COMMD10 OSBPL11 ZFAND6 CMKLR1 LY86 NSRP1 CLASP2 CACNB4 LAP3 RESF1 TRPM7 SPATA13 CD302 MAGI1 ZZZ3 GRK3 BCKDHB UBAP1 PTPRJ RFX3 SNX9 PCMTD1 SUCLG2 CELF2 KCNIP1 ST3GAL1 MDM2 EXOC6B ROCK1 ARFGEF1 FMNL2 ANKRD36C EP300 RIC1 BPTF VPS36 CYLD NRF1 KANTR GNAS MAP2K1 ATF6 PTPN4 MAPKAP1 BLTP1 LRCH3 MICU2 APOE SKI SHPRH FBXW7 ARRB2 HYCC2 ADIPOR2 FER DNAAF9 FBXO34 PRIM2 CHD9 ZCCHC7 YTHDC2 UBR2 JDP2 LAT2 SDCCAG8 GLDN RANBP2 NPC1 CYRIB RAB3GAP2 ETV5 PDS5B GANC RAB2A ITGAV EXOC6 IRAG2 ZNF280D CREBBP RBM26 TAF15 ARID2 RPRD2 NHLRC2 NSMAF USP33 TIAL1 AIDA CYTH4 ZBTB1 UBE2K PTBP3 HSPA1A NPL TM9SF3 PYGL ARPC2 TLE4 MGST2 BAZ1B TBC1D2B MARCKS GAB2 NEMF MNAT1 PIK3AP1 SNX27 GATAD2B PUM1 SWAP70 CCM2 DISC1 TMSB4X SUMF1 SMAD3 MAP4K4 P3H2 TMEM117 AP1B1 RAF1 UBXN2B RSRP1 GTF2I ITGA9 ARID1B WAC TMCC3 PDCD4 MITF GAREM1 TLK2 BRD4 KIF13B UBL3 CYBB CNOT2 LRPPRC HLA-DMB RALGAPB CMTM7 LARP4 GPRIN3 PLSCR1 ARRB1 MT-CO3 LUC7L3 SETX TBC1D14 PMS1 PTPRE DTNB ATP11A HERC1 CDYL LRRK1 UBXN4 EPN2 WNK1 FTL VGLL4 FNDC3B MARK3 ANKH ARID4B WDR70 EPS8 ZNF124 STXBP3 TLR5 ZBTB16 UBN2 UBE2E1 ST6GALNAC3 IRF2 RGS12 NUDCD3 YTHDF3 SP3 POLK NSD1 LCP2 ARHGAP12 CCNH NCOA2 YWHAE CYTH1 HMBOX1 CDKAL1 MIS18BP1 RHOA PPP6R2 EPC2 CYRIA ANAPC5 GMDS CACUL1 SRRM2 KHDRBS1 ABI1 TMEM260 DPP8 ASPH ADGRG1 MKLN1 TFCP2 SRGAP3 ATF7 APBB1IP NCOA1 PCM1 BMP2K DLEU7 PARP9 ADAM28 CTSS CEP192 CNTLN FYB1 USP9X TRAPPC10 EPB41L2 RALGAPA2 ELF1 CBL SRSF11 ITGB5 NPAS3 WDR33 CERT1 GPCPD1 DNAJC13 TM6SF1 VPS54 RBMX TTC3 MAN2A1 BNIP3L SFMBT1 MAML3 RGL1 PABPC1 STIM1 USP34 TASOR PPP3R1 HSP90AA1 PRP4K SHTN1 STX8 CSNK2A1 RSBN1L PCF11 IRAK3 TPK1 TASOR2 ST3GAL3 TBC1D16 CSDE1 TMEM156 POGZ STXBP5 CTSC LYST MVB12B MARCHF6 NT5C2 IRF8 TNRC18 MS4A6A CTIF UIMC1 MARCHF1 BLNK NAIP AXL CGGBP1 COMMD1 LRRK2 FMN1 HCK BCAS3 CDC14B FBXL20 SLC38A2 PKD2 KDM2B PRMT2 RAB12 ANKRD10 HTRA1 IFNAR2 AOAH PDE7A IL13RA1 ATRN SF1 BIRC6 ARHGAP6 PIK3CA SSH1 LPAR6 DST HNRNPC CSF2RA GATAD1 EXOC1 PRAM1 CHSY3 FARS2 FGFR1OP2 CALM2 SLCO2B1 APMAP TNPO3 GAB3 DCAF6 GLUL CEP128 HLA-DRA PIKFYVE BLTP3B E2F3 TMEM245 CSF1R MTDH NFIC DDX10 PRR14L SGMS1 HLA-E R3HDM1 MICU1 UBE3A PRKAG2 RTN4 PDE8A SLC8A1 SIL1 RECK FAR2 GAS6 MLLT10 SCARB2 SFSWAP WDR7 OGFRL1 RASSF4 KPNA1 DICER1 DNM1L BLTP3A IL1RAP NUMB SOCS6 CARMIL1 CDC14A PCED1B TPR INTS6 MT-ND4 RUFY3 WAPL DTNA ST6GAL1 ASXL1 KHDRBS3 UBE2E2 NFKB1 ABL2 TAF3 NBAS NCOA3 NRIP1 DENND6A SRGAP2 MAP4K5 TNKS SLX4IP PDXDC1 RPS24 MBTD1 STAG2 MT-ATP6 RAB28 DENND4A STX7 USP53 MBD5 VPS13C MYO1E C9orf72 MDM4 TTC28 EEF1A1 MAN1A1 SAT1 HERC2 KLC1 SECISBP2 SIK3 NUCKS1 KDM7A CDK19 CPQ RASSF8 LRP1 UBE2W FKBP5 VOPP1 ARID5B MCCC1 RFX7 ATM TIGAR USP25 ZNF451 LMBR1 RNF216 PARP8 ATP2B1 AGPS FAM193A SMYD3 RPS6KA5 CTNNA1 FOXO1 WDR20 RBPJ AHCYL2 AGFG1 EMSY RREB1 GSAP ITGAM DIP2A TANC2 ATP10D MORC3 NPTN CD84 CCNY MORF4L1 ZNF780B SGK3 SCLT1 SPTLC2 MAX COPA PAPOLA ARHGEF12 TIAM1 PACS1 NSF ZDHHC20 FOXK2 USP15 CD4 GNB1 MT-ND3 AGTPBP1 ADNP MAP2K4 MBNL2 ZNF207 CACNA1A RAB8B WDR11 AKAP13 PIP5K1A FGD3 PITPNC1 SIPA1L1 CELF1 TTC17 MAP4 LCOR ACTB PPP3CA HELZ CTDSPL2 ARAP1 DEPTOR FAM228B HNRNPH1 FOXP2 CDK5RAP2 SRGAP2C EIF4G3 RTTN ZNF644 GNAQ PSMA1 GCC2 APBA1 ANKRD11 CD74 R3HDM2 RPS2 USP22 PHACTR4 SPECC1L HPS3 TBC1D5 MTHFD1L WASHC4 ACSL4 BCAR3 ZNF148 ATXN7L1 WDFY2 TBC1D1 RGS1 XPO4 ZNF618 PRPF38B PDS5A TTC7B TAOK3 WWOX IWS1 DCP2 TCF25 TBC1D12 TNS3 EIF2AK2 SAMD12 SEPTIN6 P4HA1 GOLPH3 ZC3HAV1 PJA2 TMCC1 SCIN FCGBP KIF16B SH3BGRL TRPM2 UBR3 BACH1 TRIM44 GPD2 PUM3 HDLBP SHOC1 DENND4C RNF38 MEF2C ERGIC1 QTMAN ADCY7 TANC1 FBXW11 CPM STIM2 PPP1R12A SND1 VSIR IBTK LSM14A SLC4A7 BANP KLHL2 HOOK3 YAF2 ITPR1 GAPVD1 ZNF654 CPEB4 IFNGR2 RIN2 RPLP1 CX3CR1 MOB1B PHF3 CCDC146 FBXO42 TGFBR2 AFF4 PTAR1 APPL1 MMP24OS MPRIP HERC4 SLA SS18 RNF145 CDK8 FCHO2 TRIP12 RPS28 KDM4B CNOT6L PAXBP1 ALPK1 TTC14 FAM13B GATAD2A RAD51B PANK2 SPNS2 PIK3R5 HSPH1 GPR34 LPAR1 PTPRC P2RY12 NFE2L2 LPIN2 SLC44A1 XPO6 TDRD3 DIP2C ARPC3 MARK2 RAD23B DSE PRDM2 SUSD6 LAPTM5 ZNF638 ETV6 CRLF3 UGCG ZMIZ1 SMARCA2 KIAA0319L NHSL1 USP48 SGK1 PILRA CREBL2 EPG5 USP10 STAT5B NUP160 HDAC8 RCOR3 NAA16 SIPA1L3 CCDC91 PREX1 KMT2A PLEKHO1 ARHGAP17 RDX SRGN DIS3L2 DIP2B DPYD NAP1L4 HSPBAP1 CMC1 EFCAB13 SCAF8 SNX2 FCGR3A CYTH3 ZBTB35 MCF2L SNX30 AMBRA1 EFR3A RLF OGA AUH XYLT1 TMOD3 UBA6 SH3RF1 MSH3 LRBA VPS45 MALT1 ATP11C LNPEP SLC23A2 DOCK10 RNF169 RASSF2 CSPP1 SETD5 PRRC2B ZNRF2 MAPK1 VASH1 NCOA7 SEC14L1 NLK RBM33 FUT8 PHYKPL GLS HNRNPU CLEC7A ZFR DYNC1I2 IFI16 STT3B ITSN1 STRBP FNBP1L DCTN4 FUBP1 CLTC RASA2 STK32B ANKRD36 ITPKB SLC60A2 CLIP2 RASA1 LPGAT1 ATF7IP2 CRADD ACSL1 MTAP ZRANB2 PCCA KDM3B POU2F1 ZNF83 RCOR1 AGAP1 LPCAT2 HAVCR2 PKN2 ATP6V1H OTULINL SPG11 MLXIP N4BP2L2 ACYP2 RBM47 TRRAP EML4 UPF2 ELL2 PARVG TNPO1 SAMD4A FRMD4B SEC31A MCPH1 DENND3 PHKB ASXL2 ELF2 FNBP1 RBM25 ARHGAP26 KTN1 PIGN HK1 PAFAH1B1 PIBF1 PPP2R5E ZNF438 ATF7IP ERP44 CUX1 MYO9A HS2ST1 RAB7A MAGI3 SLTM MGMT FBXW4 MSN ADAR FKBP15 MYO5A TRA2B DYM UBE2F MIB1 TNRC6B UBE2R2 CHD1 REL TBC1D22A FAR1 IKBKB PTPRA MPZL1 CLCN3 FGD2 MOB1A CCNL1 ATXN1 SKIL SSBP2 SLC25A37 ARHGAP31 FEZ2 TNKS2 UBE2E3 GPATCH8 ATP6V1C1 GNG7 GBF1 RAB6A PTK2B BTAF1 B4GALT1 ITSN2 BNC2 ELMO1 ARHGAP18 NAP1L1 KMT5B DISP1 FAM13A PTPRM LCORL H2AC6 OSBPL9 RPS6KA1 ARMC8 RABGAP1L FHIT STK10 AP2B1 PLCL1 SKAP2 TMEM14B WWC2 PHF20 ANP32A RALY TRPS1 ABHD12 JMJD1C KLHL6 P2RX7 TRAPPC9 ITM2B APC CEP350 VPS13D EXOC2 UBE3C DTNBP1 PRKN DOCK5 VRK2 POLR2J3 OSBPL3 STX18 KCMF1 ARHGAP24 NOL4L SMC5 ALCAM ASAH1 NOTCH2 PELI1 GALNT10 NBDY CWF19L2 INVS TCHP RAP1A DOCK11 BMPR2 ZMYM2 MAPRE2 RABGAP1 ZNF33A XPR1 SRGAP2B PPM1L ZSWIM6 GPATCH2L LPP SENP6 GNB4 TOP2B ITGAX PRKDC MGA ZNF706 USP8 KANSL1 TSC22D2 LRRFIP2 ROCK2 RPL13A SRPK2 ARHGAP25 RNF111 PGM5 SNX18 UVRAG AMPD3 IRS2 DOCK8 PHACTR2 NCOA6 RCSD1 UBE2D2 RALGAPA1 CD81 SH3KBP1 AKNA SESN1 MAF DIDO1 SDCBP MON2 ASH1L SERPINB6 HMGB1 ZBTB20 SERGEF ADAM17 MKNK1 SON EYA3 ZMYND11 ALG13 RHOQ DDX60L CHST15 DRAM2 PEAK1 SH2B3 BROX ZFX SMARCC1 QSER1 GOLGA4 WWP1 INPP5D KMT2E XKR6 GPBP1 RFFL HNMT RPAP2 WWP2 NIPBL NR3C1 ANAPC16 LHFPL2 CDK12 HECTD4 REV3L SRSF7 LARP1 STAU2 TMEM165 MACROH2A1 TTC7A PPP4R3B TRANK1 TET3 LRMDA PPM1B RBM39 ATF2 ACTR2 EXOC4 STRN BTBD7 KCTD12 VPS35L DARS1 TBC1D4 HECTD2 SPAG9 PRKD3 STX12 LIMS1 MAP3K5 ITFG1 CHN2 BMPR1A KMT2C NFIA GSK3B TM9SF2 NKTR SSH2 GCNT2 LMBRD1 SPECC1 DENND5A PTGES3 DOCK7 MAP3K8 SEC24B ANXA4 FOXJ3 LRRFIP1 USP47 TAOK1 FAM120A CDC42SE1 TRA2A VPS13B TLK1 SNX1 NSL1 FOXO3 PPP4R2 VPS8 ERICH1 ATP13A3 STARD13 CUL4A CCND3 MYSM1 PRKCH MBD2 TMEM65 ZDHHC21 BBX NPEPPS RANBP9 CCNT2 ECPAS ATP2A2 PIK3CB HS3ST4 CUL5 TCF7L2 RSF1 RAPH1 SUFU SF3B1 TCF12 KIF5B CKLF
Column: 41467_2024_47867_MOESM12_ESM.xlsx-CI-PD_microglia-primerid; 41467_2024_47867_MOESM13_ESM.xlsx-nCI-PD_microglia-primerid

Paper: PMC11059185 (part 1 of 6)
